Source: Rummagene, which extracts columns of genes from supplementary tables. Genes are given as human symbols even where the study used another organism, and not in the table's order.

Genes (19): H3C3, H2BC3, TNFAIP3, FCGBP, H3C1, MAL2, H4C5, H2BC17, H3C8, H4C4, H2BC6, H2AC16, H2AC4, H4C9, SSBP2, H3C7, H4C1, PCDHGB5, ACSF3
Column: 10120_2023_1395_MOESM7_ESM.pdf-126-ENSG00000284378; 10120_2023_1395_MOESM7_ESM.pdf-127-MIR1244-1
Caption: Supplementary file7 (PDF 909 KB)

Genes (15): SYNJ2BP-COX16, WASHC2C, SPTSSB, CMKLR2, ARHGAP23, BID, H4C13, H2BC9, FAM156A, NOL4L, H3C2, SCAMP1, H2BC14, NFKBIE, ADRA2B
Column: 10120_2023_1395_MOESM7_ESM.pdf-129--
Caption: Supplementary file7 (PDF 909 KB)

Genes (17): SCART1, RIPOR2, GNE, SRGAP2B, IQCJ-SCHIP1, TMPRSS3, PRICKLE2, TMEM8B, ESRRB, MYO15B, OR2A7, CEP78, A4GALT, MYO1F, CCDC7, INAFM2, PATJ
Column: 10120_2023_1395_MOESM7_ESM.pdf-132-ENSG00000283441; 10120_2023_1395_MOESM7_ESM.pdf-133-MIR499B
Caption: Supplementary file7 (PDF 909 KB)

Genes (18): CTSA, C1R, KCNN4, FOXC1, TSEN15, CPOX, CHRNE, ENPP1, AGK, MYT1L, COL17A1, FOXP1, SGCE, RPS26, GJB6, SUCLA2, COL9A3, SERAC1
Column: 10120_2023_1395_MOESM7_ESM.pdf-134-ENSG00000137710; 10120_2023_1395_MOESM7_ESM.pdf-135-RDX
Caption: Supplementary file7 (PDF 909 KB)

Genes (11): SLC6A4, ZNF691, LYNX1, POLR3G, UHRF1, GNAI1, NOTCH1, CSRNP3, IFIH1, MYD88, PPARG
Column: 10120_2023_1395_MOESM7_ESM.pdf-137-SCUBE2
Caption: Supplementary file7 (PDF 909 KB)

Genes (14): TRIML2, FBRSL1, SYNE3, CASS4, USP40, KALRN, DOCK9, RAPGEF5, ZNF496, RHBDF2, COL7A1, TRPM3, ADCY7, MAP2
Column: 10120_2023_1395_MOESM7_ESM.pdf-141--
Caption: Supplementary file7 (PDF 909 KB)

Genes (25): ADGRL2, ZNF738, PATL2, WHR1, AHRR, ZSCAN20, AMZ1, SLC6A12, ITGA6, ZNF165, GPR161, ZNF233, HDAC9, TTLL3, JAKMIP3, SMIM38, TCAF2, MFSD11, GGACT, CLEC18B, H3C10, ZCWPW1, PRELID2, SOX6, SYT16
Column: 10120_2023_1395_MOESM7_ESM.pdf-142-ENSG00000150722; 10120_2023_1395_MOESM7_ESM.pdf-143-PPP1R1C
Caption: Supplementary file7 (PDF 909 KB)

Genes (14): NLRP10, ARHGAP11A-SCG5, RASSF8, SULF2, NT5DC4, TRERF1, PCDH7, SGMS2, ZNF747, NLRC5, ARHGAP11B, SPRED3, CYRIB, PDE4DIP
Column: 10120_2023_1395_MOESM7_ESM.pdf-145--
Caption: Supplementary file7 (PDF 909 KB)

Genes (45): CDKN2B, A2ML1, ASXL1, ALK, BRCA1, DDX11, DDB2, BMPR1A, BUB1B, CTNNA1, CDKN1A, CDC73, ATR, CDKN2C, BUB3, APC, BUB1, CDH1, CDK4, BRCA2, CYLD, AIP, BLM, CHEK1, ARMC5, ATM, CTR9, AXIN1, CEBPA, BAP1, CTC1, CDKN2A, CBL, AXIN2, CREBBP, ANKRD26, ADM, CDKN1C, CHEK2, ACD, BRIP1, BARD1, AKT1, BRAF, CDKN1B
Column: 10120_2023_1395_MOESM2_ESM.pdf-0-Gene_name
Caption: Supplementary file2 (PDF 30 KB)

Genes (47): G6PC3, EGFR, ENG, ERCC5, ESR2, EPCAM, GATA2, HOXB13, ELANE, FOXO3, FANCE, GFI1, EXT1, EZH2, FANCI, EXO1, FBXW7, FANCD2, ERCC1, GRHL2, DIS3L2, ERCC3, FH, ERCC6, DKC1, DNAJC21, FANCC, ERCC4, FLCN, FANCG, EXT2, FANCL, FAN1, FANCB, GDNF, ETV6, HAX1, FANCM, HNF1A, FANCF, GPC3, FANCA, ERCC2, GREM1, FAS, HABP2, GALNT12
Column: 10120_2023_1395_MOESM2_ESM.pdf-1-DICER1
Caption: Supplementary file2 (PDF 30 KB)

Genes (45): MEN1, MSH2, PMS2, PRKN, NBN, PIK3CA, MUC5B, MAP2K2, KLLN, LZTR1, PHOX2B, OGG1, POLD1, MAX, MLH1, NF2, MLH3, MITF, NTHL1, MUTYH, PDGFB, MAP2K1, MRE11, PMS1, KIT, MSH3, MDH2, KIF1B, KRAS, MPL, PALB2, PDGFRA, LIG4, PARN, MSH6, NSD1, NRAS, PAX5, NOP10, MET, NHP2, POLD2, POLD3, NF1, NPM1
Column: 10120_2023_1395_MOESM2_ESM.pdf-2-IPMK
Caption: Supplementary file2 (PDF 30 KB)

Genes (47): PTPRJ, RPL35A, PTCH2, RPS20, POU6F2, RAD51D, RPL5, RECQL, PTEN, SDHA, PRKAR1A, RINT1, RECQL4, PRF1, REST, RPS7, PRSS1, POLE, PTPN12, POLE2, RET, POLH, RPS26, POLE3, PTCH1, SDHAF2, RB1, RNF43, RPL11, RPS10, POT1, RPS24, POLE4, RIT1, PTPN11, RHBDF2, RAD50, RAF1, RPS17, RUNX1, SAMD9L, SBDS, RPS19, RTEL1, PPM1D, RAD51C, SAMD9
Column: 10120_2023_1395_MOESM2_ESM.pdf-3-POLD4
Caption: Supplementary file2 (PDF 30 KB)

Genes (39): STK11, SHOC2, TINF2, SFTPA1, WRAP53, SQSTM1, TRIP13, SMAD9, USB1, VHL, TNFRSF11A, SDHC, TSC1, XPA, SLC26A3, TMEM127, SFTPA2, WRN, XPC, SH2B3, SEC23B, SOS1, TERF2IP, SEMA4A, SMARCB1, SPINK1, WT1, SMARCE1, TSC2, TP53, SMAD4, SLX4, WAS, SRC, SMARCA4, SPRED1, SUFU, SDHD, TERT
Column: 10120_2023_1395_MOESM2_ESM.pdf-4-SDHB
Caption: Supplementary file2 (PDF 30 KB)

Genes (37): POLE2, PMM1, MNT, TMED1, OAS1, SNAP29, LGALS1, PIGB, TFAP4, TIMM21, TRIB2, KDELR3, PRSS22, PCDHB2, QPCTL, ARSA, HDAC10, CBX7, TGFBR3, SNRPD3, BCAP29, RCN1, CHPF2, PDRG1, G2E3, RHBDD3, ISOC1, CYP51A1, CA11, KRT23, THAP3, NAT14, CELSR3, GNPTG, CTNS, GNA11, OSBPL6
Column: 10120_2023_1395_MOESM6_ESM.pdf-0-Gene_stable_ID; 10120_2023_1395_MOESM6_ESM.pdf-0-Gene_name
Caption: Supplementary file6 (PDF 1120 KB)

Genes (39): BRMS1L, CORO1A, SLC25A43, CYP24A1, TGFB1, ABCD1, ECH1, PLLP, MTMR9, KCTD9, ZNF205, KCND1, VPS18, CTSZ, FDFT1, PLAT, GSTZ1, BRF2, GLA, TBC1D17, CFAP263, PPP2CB, ZFP64, ZNF432, RELB, PNN, NME4, PAG1, ARL2BP, SLCO4A1, FSD1, SMPD3, CGRRF1, PIGH, TG, FCGRT, ICAM5, PGRMC1, DHODH
Column: 10120_2023_1395_MOESM6_ESM.pdf-2-ENSG00000100504; 10120_2023_1395_MOESM6_ESM.pdf-2-PYGL
Caption: Supplementary file6 (PDF 1120 KB)

Genes (39): ZNF862, EFNB3, ST6GALNAC2, CCDC86, SCNN1A, RPA3, GNB3, ACTA2, TFPI2, CHPT1, C11orf58, ALDOC, HCFC2, C12orf57, OGDH, SERPINE1, CDKN1B, ITGB8, RBM28, GLCCI1, DBP, COA1, CREBL2, ASF1A, DTX4, CSRNP2, MVK, SPA17, SNX8, SLC5A5, DGAT2, CAV2, RASIP1, MEST, ITFG2, EPOR, ARHGDIB, IL23A, CLIP2
Column: 10120_2023_1395_MOESM6_ESM.pdf-4-ENSG00000105514; 10120_2023_1395_MOESM6_ESM.pdf-4-RAB3D
Caption: Supplementary file6 (PDF 1120 KB)

Genes (39): CRBN, YWHAQ, FZD3, C1orf21, DDX1, GJA3, CAT, THG1L, STBD1, PKD2, SELL, PCDH12, CPS1, DUSP1, FLT3, DAP, NDUFB3, PCDHB8, PAPOLG, PCDHB14, SORBS3, PYROXD1, MDH1, FYTTD1, FANCE, FBXO24, ZC3HAV1, NUDT12, HEMK1, IGFBP2, TMSB10, ABCG2, RASL11A, TNNC1, IL18R1, TTL, RNF103, SLC1A4, TP53I3
Column: 10120_2023_1395_MOESM6_ESM.pdf-6-ENSG00000112029; 10120_2023_1395_MOESM6_ESM.pdf-6-FBXO5
Caption: Supplementary file6 (PDF 1120 KB)

Genes (38): NSRP1, NR1D1, ZNF415, GPR83, FAAH, MT2A, SGPP1, SNRPA, PYCARD, GOT2, ABHD8, BBS2, BHLHE41, BMP4, THOC2, TNFSF9, UNC5CL, TNFRSF19, RNF114, CHPF, SPHK2, TUBGCP6, DLGAP5, BTN3A3, PITHD1, C3, CDKN1A, RAC2, EBPL, NOP53, MON1B, AIF1L, SLC35A2, NECAB3, ACVR1C, AARS2, FNTB, H1-3
Column: 10120_2023_1395_MOESM6_ESM.pdf-8-ENSG00000088986; 10120_2023_1395_MOESM6_ESM.pdf-8-DYNLL1
Caption: Supplementary file6 (PDF 1120 KB)

Genes (39): SCML2, DHX58, ALLC, CERS4, CARD6, RPS16, PLVAP, TMOD2, CARD10, E2F8, DHRS2, SEC14L5, LRP3, GINS2, AOC2, WBP2, GADD45G, KRT15, GAMT, DNHD1, THAP10, PKDREJ, CCDC62, FAM194C, TRMT2A, ATP6V1E1, NCAPG, ACTR10, TRPM4, KRT5, PRKAB2, COQ3, RAMP1, RAP1GAP2, SLC6A8, RHOBTB2, CYP2E1, ERI1, CHSY1
Column: 10120_2023_1395_MOESM6_ESM.pdf-10-ENSG00000128564; 10120_2023_1395_MOESM6_ESM.pdf-10-VGF
Caption: Supplementary file6 (PDF 1120 KB)

Genes (38): VPS4A, HTRA2, EMP1, CMPK2, NTS, MDM2, PCBD2, MACROD1, MATN2, ANXA1, DDB2, TROAP, GDF11, MRAP2, HRK, ERG28, SAA2, OASL, MBD2, OSER1, IGHMBP2, PEMT, MPHOSPH6, TMEM60, KATNBL1, MED10, CCT7, IRAK2, SPINK5, RIN2, RRAS2, KCNMB4, DPH6, ZSWIM3, CCNB1, ERAL1, TMEM231, ESPL1
Column: 10120_2023_1395_MOESM6_ESM.pdf-12-ENSG00000132481; 10120_2023_1395_MOESM6_ESM.pdf-12-TRIM47
Caption: Supplementary file6 (PDF 1120 KB)

Genes (39): CYP27A1, BCL2L10, TUBB2B, HS6ST1, PI15, LAMC1, EDAR, TTLL7, IGF2BP3, SORL1, HTR2B, CKAP2, FBXL8, THBS1, BARD1, WNT10A, MNAT1, TTYH3, MNS1, ARHGAP29, CCDC102A, TTC5, KIF11, GPNMB, PPIG, LOXL4, LRRC49, SQOR, TMEM62, GPR87, SLC40A1, BCAT1, SRSF1, ALPK3, TACO1, KCTD3, HINT2, CYP2C9, RNF144B
Column: 10120_2023_1395_MOESM6_ESM.pdf-14-ENSG00000135720; 10120_2023_1395_MOESM6_ESM.pdf-14-DYNC1LI2
Caption: Supplementary file6 (PDF 1120 KB)

Genes (39): ADGRD1, NEO1, RAB27B, CACNG4, TWSG1, MAN2A1, PRR11, ZDHHC2, YPEL5, THSD4, RBL2, EML1, SLC30A4, CASQ2, CDH1, APH1B, ATP2C2, EPB41L4A, NDC80, CRISPLD1, MOB3B, POMT2, TRAF5, RNF138, CILP, TRAM1, LRP6, ARG2, N4BP1, RBM25, TUBGCP3, WIPI1, AP5M1, ZNF24, LMNB1, PDGFRB, NUAK1, MSMO1, LPCAT2
Column: 10120_2023_1395_MOESM6_ESM.pdf-16-ENSG00000118971; 10120_2023_1395_MOESM6_ESM.pdf-16-CCND2
Caption: Supplementary file6 (PDF 1120 KB)

Genes (39): LHX4, MED15, MCOLN1, BIRC3, USP13, EFHD1, GPR108, SCARF1, IFT46, KAT2B, POLD3, TAF1B, PCSK2, LGALS3BP, NECTIN1, PRKCQ, SYP, ZC2HC1A, CFAP20, CCDC6, TNFRSF8, ARID3A, STK17B, ABCA7, AMMECR1, BLVRB, PDE4C, CAPG, ZNF629, GINS1, OSBPL5, EHD2, LOXL3, SRBD1, CKLF, COQ9, SETD1A, RAB2A, SACK1E
Column: 10120_2023_1395_MOESM6_ESM.pdf-18-ENSG00000116254; 10120_2023_1395_MOESM6_ESM.pdf-18-CHD5
Caption: Supplementary file6 (PDF 1120 KB)

Genes (39): RPS6KA2, CLCN2, CAPZB, B3GAT3, TFEC, WDR70, TRPV5, CHKA, GABRP, ENPEP, ZRANB3, SRD5A3, ITGA9, NOP58, SUB1, CENPE, ICAM1, PTPN23, CPVL, UBXN8, SEPTIN11, PLAAT1, NMU, DEPDC1B, SLC12A7, AGPS, TBC1D19, KIF3C, R3HCC1, COPS4, ARRDC3, RAI14, PCNP, MGLL, APBA1, DBF4, UPK1B, MAP3K13, PIP5K1B
Column: 10120_2023_1395_MOESM6_ESM.pdf-20-ENSG00000115839; 10120_2023_1395_MOESM6_ESM.pdf-20-RAB3GAP1
Caption: Supplementary file6 (PDF 1120 KB)

Genes (39): BBS4, TXNL4B, HEXA, TARBP2, ZNF750, IGFBP4, ALG10, NKD1, SSBP4, BCAM, ARMH4, SAT2, TAPBPL, ZNF280D, GALNT1, CALR3, ERP27, GEMIN7, B4GALNT3, SECTM1, MYZAP, NPC1, TEF, LYSMD2, SQLE, CELSR2, AEBP2, TSPAN3, SLC46A3, ETNK1, ARHGEF19, SCYL1, RNF141, CDK2, MAP1LC3B, ITGB3BP, ELAC1, MTFP1, TMTC3
Column: 10120_2023_1395_MOESM6_ESM.pdf-22-ENSG00000104611; 10120_2023_1395_MOESM6_ESM.pdf-22-SH2D4A
Caption: Supplementary file6 (PDF 1120 KB)

Genes (39): TRIM7, WDPCP, TEX261, COMMD10, KCNN3, ZNF462, OTULINL, NDUFS6, CCNA2, FTH1, VPS54, CORIN, CNIH3, HMCN1, CALM2, ARL8A, LBR, MARCHF4, RABL3, ABCA12, RALB, TMEM177, DOCK11, SKP2, SLC20A1, H2BC1, LRP12, JTB, ARMC1, ADAMTSL4, LNPK, SLC2A12, NUF2, GLRA3, MRPS5, IQGAP2, MMUT, CSRNP1, S100A11
Column: 10120_2023_1395_MOESM6_ESM.pdf-24-ENSG00000143195; 10120_2023_1395_MOESM6_ESM.pdf-24-ILDR2
Caption: Supplementary file6 (PDF 1120 KB)

Genes (38): DCP1B, AMN1, YAP1, TNFSF4, TMEM45B, TM7SF2, HSPB8, EPG5, TMEM86A, NBAS, TMEM219, EI24, EPS8, ENDOD1, PIH1D2, ANKRD44, FARSB, COMMD7, TNNT3, FREM2, KANSL1L, RILPL2, PLBD2, SSRP1, PRSS23, CGNL1, VPS51, DUSP6, CDC42EP2, HSD17B12, WASHC2A, GPD1L, TMEM163, SPC25, SLC2A13, SEC24D, SPARCL1, MPZL2
Column: 10120_2023_1395_MOESM6_ESM.pdf-26-ENSG00000148832
Caption: Supplementary file6 (PDF 1120 KB)

Genes (39): PRSS23, FREM2, YAP1, EPG5, SEC24D, ZNF117, COMMD7, HSD17B12, CDC42EP2, PIH1D2, SPARCL1, SPC25, TNNT3, TMEM163, NBAS, TMEM86A, FARSB, AMN1, DUSP6, WASHC2A, ANKRD44, ENDOD1, HSPB8, SLC2A13, VPS51, TMEM45B, EI24, TMEM219, TNFSF4, SSRP1, PLBD2, MPZL2, DCP1B, GPD1L, TM7SF2, KANSL1L, RILPL2, CGNL1, EPS8
Column: 10120_2023_1395_MOESM6_ESM.pdf-26-PAOX
Caption: Supplementary file6 (PDF 1120 KB)

Genes (39): NUP205, HMGCR, HSPA13, WHAMM, FZD7, MYO5B, KLF10, FAM161B, CYP2C18, PDPR, TENT5B, JAZF1, DCK, HDIP1, LONP2, CD109, RBM45, GEMIN5, NAAA, COQ5, GNAQ, FGD5, FBXO36, XAGE2, C21orf91, SEMA3D, HGD, CLEC18A, BUB1B, ABCC3, DDAH1, CXADR, ZDHHC11, SETD9, CXXC1, TYSND1, CLMB, MDP1, FZD1
Column: 10120_2023_1395_MOESM6_ESM.pdf-28-ENSG00000058729; 10120_2023_1395_MOESM6_ESM.pdf-28-RIOK2
Caption: Supplementary file6 (PDF 1120 KB)

Genes (39): SPATA2, HK2, NAE1, YDJC, C1orf115, LY6K, LSM12, THAP8, CPSF4, KLHL10, ETHE1, TNFSF12-TNFSF13, CBR3, PDE9A, P3H3, CPNE2, FGF11, ZFAND2B, CXCL16, NCSTN, CYB561A3, FAM171A2, BTN3A1, GOLGA6A, LRWD1, TMEM143, NXF1, LY6E, PEX13, ZNF382, ITGA5, AMFR, PCDHA13, KCNE2, SPON2, ATP5MF, BTG2, ZNF251, ZFPL1
Column: 10120_2023_1395_MOESM6_ESM.pdf-30-ENSG00000243232; 10120_2023_1395_MOESM6_ESM.pdf-30-PCDHAC2
Caption: Supplementary file6 (PDF 1120 KB)

Genes (38): CXCL3, ZNF22, MST1R, CHAC2, TRA2A, TMEM200A, RELL2, CNTNAP3, SAP30, ALPG, CFL2, THOC7, SPTSSA, LRR1, MAD2L1, GNPDA2, MOAP1, OTOP1, PRSS12, NPM1, NOS3, H2AZ1, SYTL5, LMBRD2, DCLK2, TMEM65, H2AC1, NIPAL1, HMGB2, AQP3, STT3B, LSM6, KLF15, NDUFS4, PACSIN3, IL17RD, ENPP6, ARF6
Column: 10120_2023_1395_MOESM6_ESM.pdf-32-ENSG00000163053; 10120_2023_1395_MOESM6_ESM.pdf-32-SLC16A14
Caption: Supplementary file6 (PDF 1120 KB)

Genes (38): MYO1A, RAG1, PPFIBP2, IKBIP, ACER1, HEATR3, TPP1, ZBTB39, METTL26, PCLAF, PRR15L, CIAO2A, AXL, SNRPD1, DNAJC18, VPS35, C16orf46, TCP10L, LY6D, MRPL58, SLC43A2, RCOR2, TPX2, TCP11L2, LEO1, COX11, LTBP3, TUBA1A, PPP1R14D, SLC22A11, SPRED1, PBK, NUDT21, PLK1, ZNF560, PLIN1, GPRC5B, SLC27A4
Column: 10120_2023_1395_MOESM6_ESM.pdf-34-ENSG00000165959; 10120_2023_1395_MOESM6_ESM.pdf-34-CLMN
Caption: Supplementary file6 (PDF 1120 KB)

Genes (39): JUNB, AFG2B, FRMD3, RPAP1, CALB2, H2AC8, THAP9, S1PR1, CXCR6, ATP6V1G2, ARL6IP1, HES4, NECAB2, KYAT1, MRC2, HNRNPR, MINAR1, SRP9, ANKS3, SHCBP1, GPR37, SCAMP3, VASN, CKAP2L, FOS, SHLD1, RRM2, HEMK2, ADORA2B, HOXC10, FAM171B, CST1, ZNF565, IRS1, RAB24, TMEM208, CDKN2A, H1-4, TMEM135
Column: 10120_2023_1395_MOESM6_ESM.pdf-36-ENSG00000169174; 10120_2023_1395_MOESM6_ESM.pdf-36-PCSK9
Caption: Supplementary file6 (PDF 1120 KB)

Genes (39): CHST14, CMTM8, CCDC126, LRG1, CYCS, DTYMK, CENPS, ASPHD1, STX8, CERS6, RASSF6, EFEMP2, CCNE2, CXCL8, AOC3, KLF11, APOBEC3F, CDCA7, SUCLG2, SNX7, SACK1B, PSME3IP1, PARM1, CYP2W1, ALG10B, NUP93, SLC16A13, UBE2E1, BCL2L1, FSTL5, TMEM37, DUS1L, ZNF692, RNASEH2C, THOP1, CEP120, ISG20, XCR1, PPARGC1B
Column: 10120_2023_1395_MOESM6_ESM.pdf-38-ENSG00000170161; 10120_2023_1395_MOESM6_ESM.pdf-38-FAM88B
Caption: Supplementary file6 (PDF 1120 KB)

Genes (39): HPSE, GLS2, PAAF1, SPNS1, YPEL2, HSPA6, POC1B, ARL10, UGT8, KRAS, OGFOD3, TIGD3, MIS18BP1, RACGAP1, CDK5R1, INTS14, PPP1R3B, LSMEM1, METTL18, SNX31, RMI2, FAM241A, DHRS4, PRDM2, CYP2S1, GRAMD2A, MRPL48, DVL3, RBM4B, TWNK, BACE1, RASGRP1, CD34, NAGPA, RABL6, TMEM168, CBY2, AGFG1, ABLIM3
Column: 10120_2023_1395_MOESM6_ESM.pdf-40-ENSG00000173621; 10120_2023_1395_MOESM6_ESM.pdf-40-LRFN4
Caption: Supplementary file6 (PDF 1120 KB)

Genes (37): CNOT1, PMAIP1, PLXDC1, TMEM40, SGF29, EDC3, PUS10, ARL6IP4, SNAPC5, FAM20C, VAMP2, SLC2A11, UCP3, PCDHB9, WDR75, EPSTI1, PLEKHF2, STK25, TTC39C, YES1, ROCK2, TMEM94, LYPLA1, APBA3, IGSF8, MRPL1, USF3, MBLAC2, ZBED2, PDIA5, PER1, PXMP2, BIN1, SAMD12, ARPC2, NFKBIB, TFE3
Column: 10120_2023_1395_MOESM6_ESM.pdf-42-ENSG00000178301; 10120_2023_1395_MOESM6_ESM.pdf-42-AQP11
Caption: Supplementary file6 (PDF 1120 KB)

Genes (39): RUVBL1, TMEM31, ITFG1, OSBPL1A, RNF144A, FJX1, TACC1, E2F7, PLEKHD1, PRR15, EPS8L2, GLTP, YBX1, CLSPN, SGPP2, ZNF335, HSD17B6, NRIP1, CRTAP, EEA1, ZNF771, EML4, WNT11, CYBRD1, PINK1, NUCLEOLIN, MACIR, GINS3, MEOX1, UACA, C2orf69, ROGDI, SUZ12, CRTC1, CC2D1A, F2R, B3GNT3, ZNF572, SPTBN5
Column: 10120_2023_1395_MOESM6_ESM.pdf-44-ENSG00000128789; 10120_2023_1395_MOESM6_ESM.pdf-44-PSMG2
Caption: Supplementary file6 (PDF 1120 KB)

Genes (37): KIF15, TMEM45A, SLC25A36, HNRNPM, EIF4A2, HSF5, PORCN, METAP2, PRX, MAP4K4, CDC25C, ARL6IP6, B3GNT5, MRPS33, TMEM102, LMNB2, THOC6, HMGCS1, GTPBP3, CACNA1F, FLNC, MTURN, PTPMT1, CHMP6, PLXND1, MBNL1, CLGN, MROH1, BBX, POGLUT3, MYCBPAP, PIPOX, HMGB3, NDRG1, MAGED1, TYMS, WDR97
Column: 10120_2023_1395_MOESM6_ESM.pdf-46-ENSG00000177427; 10120_2023_1395_MOESM6_ESM.pdf-46-MIEF2
Caption: Supplementary file6 (PDF 1120 KB)

Genes (39): GPR39, PSD3, HCAR2, CCDC34, PAWR, IDH2, UBALD2, PHF7, GDPGP1, ADAMTSL5, HAX1, DCBLD2, ZNF704, MAPK11, SIRT7, DHX34, TIMM22, MRPL54, OAF, BOLA3, SPNS2, ACTRT3, ADI1, CDCA2, SKA2, DNMT3B, SNN, COA3, MAPK8IP2, TTC7B, CSF1, BACE2, TMEM151A, CRIP2, TLCD2, SEPHS1, COL4A5, MRTO4, GALR2
Column: 10120_2023_1395_MOESM6_ESM.pdf-48-ENSG00000159363; 10120_2023_1395_MOESM6_ESM.pdf-48-ATP13A2
Caption: Supplementary file6 (PDF 1120 KB)

Genes (38): CIMAP1C, SYNDIG1L, EGFL8, LYG2, CPNE8, KLHDC8B, PCLO, GPR173, STING1, KCTD11, RTN4RL1, TMT1A, ANKRD45, C2CD4C, JAG2, TM2D3, ABHD17B, RASA3, CCDC87, TSKU, MRPL40, ADSS1, FBXL6, H1-5, SRPRA, RPH3AL, GLRX5, H1-10, H2AC21, H2AC20, C2CD3, ADAP2, TMED9, CYP2U1, H2AC14, APOBEC3B, SELENOF, CYB5D1
Column: 10120_2023_1395_MOESM6_ESM.pdf-50-ENSG00000183486; 10120_2023_1395_MOESM6_ESM.pdf-50-MX2
Caption: Supplementary file6 (PDF 1120 KB)

Genes (39): TMEM150A, DCUN1D4, CENPA, GRK1, RORA, TESK1, NLRP3, IFTAP, FMNL3, DHRS4L2, EDARADD, CDCA4, PLCD1, SOWAHB, UNC5B, TPCN1, UBL4B, C2orf76, PPFIA3, PTPRB, VWCE, ENTPD5, CYP3A7, SCAI, ANKRD46, CCDC73, CARMIL2, TCP11L1, SLC38A12, MYO18B, OVOL1, ACP3, PPP1CC, BTLA, ANKRD37, PNRC2, CDKN3, PDE2A, TUBA1B
Column: 10120_2023_1395_MOESM6_ESM.pdf-52-ENSG00000187123; 10120_2023_1395_MOESM6_ESM.pdf-52-LYPD6
Caption: Supplementary file6 (PDF 1120 KB)

Genes (39): KPTN, ERMP1, C1QTNF6, ADORA2A, ACACB, TNFSF13, BORCS7, SLC23A2, DXO, SDC3, SIRT6, DMKN, MRPL35, NR4A2, FBXL14, ANP32B, TTC33, PLCB1, SFN, KLHL25, ASAP3, DPYSL4, GALNT15, H2BC11, PTGES2, SATB1, TSPO, AADAT, AP1S1, ZNF444, KSR2, SNX10, QPCT, MAFF, EPB41L1, LZTS3, MAPK15, CFAP410, GJB5
Column: 10120_2023_1395_MOESM6_ESM.pdf-54-ENSG00000177666; 10120_2023_1395_MOESM6_ESM.pdf-54-PNPLA2
Caption: Supplementary file6 (PDF 1120 KB)

Genes (37): PLSCR1, TAF9B, DOK4, PLAUR, COL11A2, ETV7, CCNG1, CAV1, SLC25A40, C15orf61, PSG5, SH2B3, PCDHB13, KCNJ14, GPT2, JPH1, H1-0, CRYZ, DOK7, MGAT3, VRK2, H2AC7, HMGB1, MAP2K3, PTGES, SYDE1, MYB, TRIM14, TMPPE, UBE3B, CSRP1, SOX12, SSX2IP, ALDH3B1, PPA2, B4GALNT1, FLRT3
Column: 10120_2023_1395_MOESM6_ESM.pdf-56-ENSG00000162607; 10120_2023_1395_MOESM6_ESM.pdf-56-USP1
Caption: Supplementary file6 (PDF 1120 KB)

Genes (38): RCBTB2, MAP3K14, NAV2, ZNF546, OGG1, COLEC11, ZFYVE26, FAM25A, WDR54, SCEL, BPGM, BTG3, SMARCA2, RSU1, RAD51D, ABCB10, HMGN3, KLC4, DDIT3, TRIM3, ASIC3, DYRK2, LTB4R, SEC24C, ZMAT5, ZFAND4, H1-2, AKT1S1, PLEC, IKZF3, C15orf62, ZSCAN31, SIGLEC1, TSPOAP1, RPL36, KRCC1, CLCN6, IDH1
Column: 10120_2023_1395_MOESM6_ESM.pdf-58-ENSG00000143512; 10120_2023_1395_MOESM6_ESM.pdf-58-HHIPL2
Caption: Supplementary file6 (PDF 1120 KB)

Genes (38): MORC4, BKGD, MPI, TAP1, CREB1, DPF1, SLC12A6, H4C11, PLD1, FADS1, BIRC5, SVIP, THBS4, PGAP1, APCDD1, NEIL1, ANO1, STYX, DHCR7, SUV39H2, TRIM6-TRIM34, SEPTIN7, ARHGAP4, NET1, C5AR1, VANGL1, ZNF607, MBD6, FBXO2, MITF, SRGAP1, PDE5A, PTTG1, CHCHD7, CFAP70, BNIP1, FAR1, C2CD4A
Column: 10120_2023_1395_MOESM6_ESM.pdf-60-ENSG00000132780; 10120_2023_1395_MOESM6_ESM.pdf-60-NASP
Caption: Supplementary file6 (PDF 1120 KB)

Genes (39): PXK, GTF2E2, DBI, STK39, TBC1D8B, SMC4, UBA5, IGF2R, ACADVL, ADD3, RANGAP1, TNFRSF14, H2BC12, BCL11B, ADPRH, COL27A1, FBRS, SLC17A5, PITPNM1, MYOM1, APOLD1, H2BC7, ATP5F1C, BDNF, CFAP43, PRODH, FAM149A, SPEF2, CDAN1, NDUFA5, MEGF6, ACSL3, BTN2A2, GPR160, SFPQ, CALM1, PLS3, SAA1, BICD2
Column: 10120_2023_1395_MOESM6_ESM.pdf-62-ENSG00000197136; 10120_2023_1395_MOESM6_ESM.pdf-62-PCNX3
Caption: Supplementary file6 (PDF 1120 KB)

Genes (37): GMFB, KLHL9, GDA, MAFG, SYN3, KLK10, ALDH5A1, NCOA6, HSD17B11, DMAC1, TMBIM4, REX1BD, MANEA, RNF24, CNDP1, RAD52, ATP2B4, FAM114A1, DENND2D, ZNF429, APOL2, FKTN, ASB13, TMA16, TLL2, NAT9, NLRC3, BCO2, H2AC13, MYPN, WWP2, ACADSB, FZD6, BDP1, APBB3, ARPIN, MCTP2
Column: 10120_2023_1395_MOESM6_ESM.pdf-64-ENSG00000151474; 10120_2023_1395_MOESM6_ESM.pdf-64-FRMD4A
Caption: Supplementary file6 (PDF 1120 KB)

Genes (39): HACD1, DPP4, FRA10AC1, EIF2B3, FGF17, LHFPL5, ZMYM1, ANKRD53, TRPV6, SMC5, LRRC61, ATP2B2, PHF2, IQGAP3, DAAM1, FAIM, MAP1LC3A, NRAP, SDCBP2, H3C12, SPOCD1, PPP1R14C, CD2AP, MME, RASSF1, RPE, KIF21A, RUSC2, WDR72, MMP17, ZNF318, EMP2, GSTM3, SERBP1, DMBX1, GTPBP4, CNOT7, HLA-DRB1, CPZ
Column: 10120_2023_1395_MOESM6_ESM.pdf-66-ENSG00000175265; 10120_2023_1395_MOESM6_ESM.pdf-66-GOLGA8A
Caption: Supplementary file6 (PDF 1120 KB)

Genes (39): ULBP3, NES, ASPM, ABRACL, SLC30A1, EPM2A, IRF6, DDR2, RRP15, CENPF, ETNK2, RNF2, UFC1, NUCKS1, CFHR3, RALGPS2, GPATCH4, CD46, HIVEP2, MTARC1, DSTYK, UTRN, PLXNA2, PROX1, NIT1, SYNE1, KISS1, PLA2G4A, SWT1, NEK2, ATF6, NSL1, DUSP12, NIBAN1, ATP1B1, KIF14, XPR1, TATDN3, C4BPB
Column: 10120_2023_1395_MOESM6_ESM.pdf-70-ENSG00000143507; 10120_2023_1395_MOESM6_ESM.pdf-70-DUSP10
Caption: Supplementary file6 (PDF 1120 KB)

Genes (38): S100A9, TENT5C, S100A3, TSPAN2, LYSMD1, RUMY2, TACC2, KPNA5, SEMA6C, BAG3, H2AC18, H2BC18, EFNA4, CHRNB2, PHTF1, FLG, DDO, MAN1A1, CRTC2, SYNCRIP, SYT11, SLC35A1, FAM229B, SNAPIN, H2BC21, VTCN1, VPS72, WNT2B, CEP85L, MLLT11, CHD1L, GBA1, S100A4, PRSS35, PEX11B, EEF1AKMT2, ADRB1, MRPL9
Column: 10120_2023_1395_MOESM6_ESM.pdf-72-ENSG00000132680; 10120_2023_1395_MOESM6_ESM.pdf-72-KHDC4
Caption: Supplementary file6 (PDF 1120 KB)

Genes (39): IRAK1BP1, PRMT6, IFI44, CREG1, PSRC1, ZNHIT6, AFF2, KIAA1586, STMN3, OGFRL1, AS3MT, AMIGO1, L1CAM, DIPK1A, MCOLN2, MTF2, DPYD, FBXL15, KAZALD1, AVPI1, NTSR1, IFI44L, MCOLN3, TMED5, OVGP1, GSTM4, GABRA3, GOLGA7B, LMO4, EEIG2, HS2ST1, NEURL1B, RPL10, SCD, ELOVL3, CNNM2, SLC44A5, CETN2, MBNL3
Column: 10120_2023_1395_MOESM6_ESM.pdf-74-ENSG00000013392; 10120_2023_1395_MOESM6_ESM.pdf-74-RWDD2A
Caption: Supplementary file6 (PDF 1120 KB)

Genes (39): KIF20B, HOOK1, TMEM254, NDC1, POLR3A, SLC35H1, ADGRF1, SLC29A1, DRC5, ERMAP, FRAT2, TTC4, CYP2J2, ZSWIM1, VAV2, ANKRD22, SLC2A6, RAB3B, PLTP, PGM1, SVBP, KANK4, ATG4A, IFIT3, SORBS1, PKHD1, CDKN2C, PLCE1, CYP2C8, C8G, IFIT2, DHCR24, AGPAT2, NCS1, DIPK1B, NKAP, CTH, FAM78A, PREX1
Column: 10120_2023_1395_MOESM6_ESM.pdf-76-ENSG00000162623; 10120_2023_1395_MOESM6_ESM.pdf-76-TYW3
Caption: Supplementary file6 (PDF 1120 KB)

Genes (39): CHD6, TRAF1, PKIG, SPOCK2, ZC3H12A, SYTL4, HDAC8, SGK2, CNTRL, ZBTB8A, RBL1, POFUT4, COL16A1, TMEM198, ZFP69, ABCB7, SRSF3, ARHGAP40, TOR2A, RRAGC, UPRT, LPIN3, TRMT2B, C1orf122, MORN5, PHF19, SGPL1, PBX3, FAM241B, WDR31, ZFP37, IFT54, ZNF76, TNFSF15, XKRX, GJB3, ZWINT, CDCA8, PBDC1
Column: 10120_2023_1395_MOESM6_ESM.pdf-78-ENSG00000147231; 10120_2023_1395_MOESM6_ESM.pdf-78-RADX
Caption: Supplementary file6 (PDF 1120 KB)

Genes (38): HSPA1B, TMEM245, ZNF341, TMEM38B, NIPSNAP3A, SLC39A7, DNAJC25-GNG10, HMGCL, SVEP1, ID3, RCAN3, ATP11A, SUSD3, TLCD5, KLF4, KIF4A, UBR4, PSMB9, PALM2AKAP2, RXRB, ZNF239, HSPA1A, SLC66A1, CORO2A, ZNF32, MRPL50, GRTP1, NRP1, PTBP3, UGCG, EPHB2, METTL8, NEU1, GNG10, GALNT12, TP53INP2, LAS1L, PHF1
Column: 10120_2023_1395_MOESM6_ESM.pdf-80-ENSG00000148153; 10120_2023_1395_MOESM6_ESM.pdf-80-INIP
Caption: Supplementary file6 (PDF 1120 KB)

Genes (38): H4C8, SPDYC, ERRFI1, ID1, H4C2, PER3, H2AC12, IGFL4, WDR45, CNTNAP3B, KLF12, H2BC13, ABHD13, VWA7, POGLUT2, C9orf40, BTN3A2, TMEM51, RASEF, STAM, PTPRH, DLG2, ARL5B, PSAT1, TNFRSF9, FLOT1, TEX30, DDR1, PIP4K2A, POFUT1, EFHD2, ZKSCAN4, SYVN1, H2BC10, KCTD12, KLHL21, GKAP1, AUP1
Column: 10120_2023_1395_MOESM6_ESM.pdf-82-ENSG00000204390; 10120_2023_1395_MOESM6_ESM.pdf-82-HSPA1L
Caption: Supplementary file6 (PDF 1120 KB)

Genes (38): SOWAHA, HES2, TDP2, UQCC3, PLEKHN1, ZFAT, SLC35B4, PRPF18, NMT2, BFSP1, XK, RNF207, BCOR, TP73, DYNLT3, HSPA14, KCNAB2, TRDMT1, SPIRE2, BEST1, NRCAM, TTLL10, GFOD1, LIG3, MZT1, H4C3, PLCB4, AARD, APRT, CFAP96, LGR4, ID4, PLCH2, ARHGEF39, MCM10, GALT, KIAA0319, GABRD
Column: 10120_2023_1395_MOESM6_ESM.pdf-84-ENSG00000180573; 10120_2023_1395_MOESM6_ESM.pdf-84-H2AC6
Caption: Supplementary file6 (PDF 1120 KB)

Genes (37): NPC1L1, ZNF768, WWC3, AKR1C3, RBM17, BNIP3L, RFC3, PRPS2, PFKP, PSIP1, GABPB1, ARHGAP44, IDI1, GDI2, IRF4, CEP152, FAM9C, MLLT3, ECI2, CYRIA, KBTBD7, MANSC4, LHFPL6, SLC5A3, SGCB, RDH14, TRIM6, TRPC4, ZDHHC21, KATNB1, MBTPS2, SERPINB9, ICAM4, KATNAL1, ETFRF1, EIF1AX, RDH11
Column: 10120_2023_1395_MOESM6_ESM.pdf-86-ENSG00000205269; 10120_2023_1395_MOESM6_ESM.pdf-86-TMEM170B
Caption: Supplementary file6 (PDF 1120 KB)

Genes (33): MSX1, ONECUT3, PGM2, BET1L, NYNRIN, GTPBP8, ZMYND11, ADAMTS20, CATSPERD, JMJD7-PLA2G4B, SACK1G, HGFAC, MTMR6, PIP5KL1, SRXN1, UNKL, SRGAP3, CRYBG3, MAB21L4, SMTNL2, RSAD2, ARHGAP28, ATP8A1, PGCKA1, SNPH, AK3, RAD1, FSCN1, NCBP3, VILL, CCDC154, C1QTNF3, GABRA2
Column: 10120_2023_1395_MOESM6_ESM.pdf-88-ENSG00000196208; 10120_2023_1395_MOESM6_ESM.pdf-88-GREB1
Caption: Supplementary file6 (PDF 1120 KB)

Paper: PMC10361908 (part 2 of 3)
